Paper: PMC8941213
Source: Rummagene, which extracts columns of genes from supplementary tables. Genes are given as human symbols even where the study used another organism, and not in the table's order.

Column: mmc4.xlsx-4_string_interactions-node1
Caption: Additional File 4
Genes (14): AMY2A ANXA11 APCS ATP5F1A AZU1 BPI HBB IDH1 PHB2 PRTN3 RNASE3 S100A12 S100A9 VDAC1

Column: mmc4.xlsx-4_string_interactions-node2
Caption: Additional File 4
Genes (14): ANXA3 AZU1 BPI EEF2 HBB IDH1 LTF PRTN3 RNASE3 S100A12 SLC25A11 SLC4A1 SRI VDAC1

Column: mmc4.xlsx-5_string_protein_annotations-node
Caption: Additional File 4
Genes (25): ABCG2 AMY2A ANXA11 ANXA3 APCS ATP5F1A AZU1 BPI EEF2 ERP29 EVI2B HBB IDH1 LTF MME PHB2 PRTN3 RNASE3 S100A12 S100A9 SERPING1 SLC25A11 SLC4A1 SRI VDAC1
